Gene lists read by software from the paper's tables and supplementary files (Rummagene). Names were converted to human gene symbols, whatever the organism studied; row order is not kept.

Genes (12): CXCL12, SMARCA4, TGFB1, POU5F1, MET, CTNNB1, IFNA2, F2, NGF, TLR4, IFNG, MYCN
Column: jitc-2022-005871supp007.xlsx-Supplementary_Table_11-Supplementary_Table_11_List_of_upstream_regulators_significantly_dysregulated_upon_CI-994_treatment; jitc-2022-005871supp005.xlsx-Supplementary_Table_11-Supplementary_Table_11_List_of_upstream_regulators_significantly_dysregulated_upon_CI-994_treatment

Paper: PMC9843227
